Paper: PMC4424892 (part 2 of 6)
Gene lists read by software from the paper's tables and supplementary files (Rummagene). Names were converted to human gene symbols, whatever the organism studied; row order is not kept.

Column: 12864_2015_1541_MOESM2_ESM.xlsx-S1_-_G-Unnamed_2
Genes (2472): RNF4 SLK CLASRP H3C13 DDHD1 SIAH2 NANS REL NOTCH2 GNL3L SCARB1 WDR75 SSB ARNT SDC1 ATAD2 NRP1 PDCD4 RBM47 PPIA S1PR3 IL6ST ZNF226 RPLP1 HMG20A SHROOM3 EPOP EIF4A3 TMEM65 STAT1 UFSP1 SYAP1 AP1G1 ZDHHC17 UQCRQ RPRD1A RHOB TFF1 MBOAT1 ATP5F1B C1GALT1 SLC3A2 SHANK2 MTA2 PDE4DIP FBL SLC19A2 EFNB2 SNW1 PKM PSMD10 RPL36 SH3YL1 B4GALT4 SLC20A1 ZNF337 RPS9 UGDH TMEM14C ZIC5 DLST H2AC13 COBLL1 ZNF200 SPSB1 ITM2B HMGXB3 EOLA2 FAM216A ATP13A3 PSMC5 PI4KB ADAMTS19 NME1 MT-CYB CCDC59 RPP25 POLG2 RPS3 ISG20L2 ARFGEF3 NOL6 SUPT16H EPB41L5 EPHA7 PXN ZFYVE16 NAMPT CLDN9 SAMHD1 SSRP1 CALR PHF20L1 CAV1 CISH CCDC117 MIER1 SEH1L ZFX URB1 RASD1 MACROH2A1 AHCY RACK1 PSMA7 PNN ILF2 SZT2 EIF3K NFIB SAT1 ARID3A GPD1L SLC9A2 TBX2 FAM217B FGD3 NOP56 TSPAN12 ZNF572 HMGB1 TFAM PRR15L SPNS2 LMBR1 DNAJB1 MYO6 ARF6 FBXO30 RRN3 ZNF444 PM20D2 CCNG2 DNAJA3 NMNAT1 RUVBL1 SULT2B1 KARS1 VAPA CELSR2 FAM171A2 C5orf15 PEX26 AMMECR1 RBM24 AGRN NF1 TRIQK UBE2G2 SGPL1 QKI UNC119 SLC7A6 TRMT10C FANCF RHOU CEBPB S100A10 RHOD PNRC1 PDIA3 ABRAXAS1 FKBP4 SYTL2 ADH5 PWP2 RPL17 BTF3 ZNF84 MON2 ZBTB11 CD164 CKAP2 RPN1 LIN7A GEMIN6 RIGI SKIL SUCO ARLN JARID2 ZNF627 JAG1 PRPF40A BARX2 DKC1 DCAF13 OSBPL6 EPS8 GORASP2 DPM2 BCL11B NCS1 FOXK2 CRACDL SACK1G SLC7A5 MTDH EVL ANKRD36C UBIAD1 RPL38 IVNS1ABP NUP54 NDUFAF8 TSHZ2 UMPS CAPN1 WDR36 TNFRSF10A SLC19A1 TNPO1 ZNF436 EIF4A1 DCAF8 SIDT1 OSR2 FOXI1 NBPF9 PPIP5K2 RTCB STX16 CHD4 SNX7 ITPRID2 TCP11L2 DNPEP BLOC1S4 TEX2 SHISA9 ALG8 GDE1 AKAP9 BEX3 SUPT6H NCOA2 CIART TPT1 ITGAV GAPDH BAMBI MTHFD2L WDR46 VMP1 MED13 TANC2 DDX19B PCDH9 DCP2 ROCK1 ZNF286A MAP7D3 UBE2V1 KRT80 DDX17 FRMD8 SPIN1 TIFA ZMYND11 POLR2F TRIB1 GEMIN4 TBC1D31 PSMD8 KMT5B ANKMY2 CTDSP2 CDH18 DLX3 ZNF768 FSD2 ZNRF1 PNO1 TLE1 ADIPOR2 SAP18 ZSCAN32 BLTP1 SLC6A6 CHD6 SRSF1 STC2 SLC1A5 RPS6KB2 CPSF6 AK2 SARAF ZNF587 GCNT1 PELO SUPV3L1 MYL12A FKBP8 TM7SF3 LEO1 DDX24 RPS23 RPS17 AMD1 CLK4 ZER1 RAB17 ASNSD1 ELMOD2 RPL32 ARL1 CCT5 CTSB PFKL CSRP2 EPHB3 NXNL2 STARD4 INTS6 EMP2 UBB TSEN54 ERAP1 NECTIN3 SMIM5 FJX1 PGD TMEM44 ATAD2B CGGBP1 TYMS UBE3C SCAF1 PLRG1 ETFA IQCB1 SURF6 RRP12 MAFK KDM7A KBTBD6 HIGD1A BZW1 NT5DC3 RAI1 AGO2 SHH KIAA0232 EIF2S1 PGCKA1 RPS14 SEPTIN9 PDGFB GRSF1 MCL1 CYP1B1 TMEM97 PABPC1 NYNRIN RPS6KB1 MCM3 C1orf226 RABGAP1L USP35 SETD5 POLR1G RO60 NR2F2 EIF3D FOXO1 NAA25 HK1 QTRT2 AIMP1 KTI12 FAM20A SEC23A KYNU LRRC37B PSMG4 CTTNBP2NL SHISA2 CNDP2 ZNF17 GCC2 ANKRD26 ITGB6 SNIP1 URI1 RUSC2 RPS13 PMM2 ZPR1 CDK10 SLC25A30 S100A13 HERC4 KCNK6 STARD13 STT3B CIB1 KITLG ST3GAL1 PSMB2 LPIN2 JDP2 MARCKS LXN SET TRMT5 FOXK1 MBD4 ANKRD50 ADGRA3 EARS2 ZBTB10 LPCAT1 HS6ST1 BRD9 ABHD13 GPATCH8 STAT2 TAB3 RASEF SLC25A33 PITPNM1 NF2 MB21D2 DUSP19 HINT1 CHTOP HIVEP1 DST PSCA BAZ1A SLC25A15 PPARG PUM1 ZDHHC9 SGK3 MAP6D1 AFF1 SRSF2 TNFAIP8 EIF3I ACBD5 SIN3A PPIF YKT6 SLC2A10 SYNJ2 CDH1 SLC35F6 NECTIN4 APMAP STK38L RHOF RPL3 SLC22A5 HAUS1 SECISBP2L SNRPD2 PTPRK AMZ1 CASP7 GLS UCK2 HECTD4 SMS CYCS EIF4A2 C1orf174 CERS6 DOK7 INSIG1 E2F1 SLC39A6 GPRC5A CPSF1 PPA1 MIOS MRPL16 EXOSC2 WSB1 KCNK5 SULF2 POLR2B ZNF584 TSEN2 TTK INTS14 MAP3K9 CLEC3A PPARGC1B PICALM EIF1AX CTSK TSPYL2 CLPTM1L AXIN1 ARHGEF17 NUFIP1 BCL9L KIAA1191 HSD17B4 CHDH RBM8A NEDD9 POLR3C RAB22A GAREM1 RIMS3 BST2 TRIM16 RNF114 CTDSP1 RFXAP ABAT PLS1 INTS11 BCAS1 FBXL3 CTIF SLC7A2 SRXN1 MFSD8 IFNGR2 TEPSIN TRIM37 KRT19 ARHGEF16 CCNI LRRC59 USP47 GCN1 TIMM8B ZNF710 RNF144B YARS1 EWSR1 STIP1 FGFR2 NPEPPS TMED9 DUSP16 RASGRP1 FAM13A KCNJ3 MRPS10 SERP1 UBXN2B GMIP ZBED5 POLR2D GNL2 RXRA PDE12 TRIM33 PIK3R1 SLC27A4 HECA SEC16A TUBA1A B3GALT6 TMEM45B POLR1A ERV3-1 SERINC3 MAP3K14 RPLP2 ACOX1 STK17B PPL HIVEP3 CTNNBL1 SMARCD2 PHLDB3 KLHDC2 TRMT6 NAB1 LYPD3 ITCH ARL8A GLCCI1 REST SSH3 TTC3 MAN1A2 ATP5PB EFNA1 TGFB3 TSPYL5 UBE2QL1 ZNF529 BMP7 LETM1 H2AC8 NAA50 MT-CO1 ST6GALNAC2 STK17A ZNF770 INPP5A SPACA6 ANKRD18B CELSR1 VEGFA CDC34 B4GALT2 PSMA5 NECTIN2 ACTR3 DCUN1D5 TPM3 HK2 RNF213 GPBP1L1 MAGED2 ECD CD47 UACA MYO9A NOP53 RBBP7 H3C7 MRTO4 LRCH4 SPR PCNP POLD2 TMEM123 SYPL1 TRIB3 DSCC1 BIN2 JAK1 C8orf33 EML1 SOCS6 PNISR TRIP12 SLC35A1 MEX3B AIMP2 ASPM ENO1 CENPO RSL24D1 TASOR2 NUDT4 SEMA3B EPPK1 PRICKLE2 SHC1 SURF4 DYRK2 MYH14 XRCC6 CP ARFGEF1 ATIC GANAB SOX2 CYB5B RGS10 GNA14 GDI2 HDAC7 CA5B NRARP P4HB HBS1L HCAR3 FAM120AOS GRPEL1 PAICS PIP4K2A ANXA9 CEBPG CDC42BPA LRRC8D AGPAT1 PHB1 KMT2E RPN2 VPS54 ING3 ZDHHC13 LRIG1 RRP36 ZNF322 RABGGTA RNF6 PRDM6 OAS1 TXNDC5 MARCHF1 SRFBP1 H3C3 LTA4H RSL1D1 KRT7 TRAF7 NUDCD1 ZNF396 SOX4 PDLIM5 LMO7 EVPL SLC7A11 TOMM6 BMF UTP23 APPBP2 ZFTRAF1 CIAPIN1 DDB1 CTSD GADD45B CYP24A1 KPNA3 COXFA4 MAP3K13 MCM7 ZHX1 GTPBP4 PRR5-ARHGAP8 KLF4 DUSP10 MCRS1 TSLIG3B MSANTD4 GARRE1 ZNF57 CYB561D1 XPO6 APEH ZNF440 MPST TBC1D10A HMCES RBM26 RAD23B COL12A1 FEN1 TRIAP1 POP1 ARL4D ANKRD12 TMSB4X BAZ2B ZNF136 POLR1C MTHFD1 UBAC1 CDK1 NFE2L1 UTP25 EXOSC6 STXBP3 PLXNA3 ECPAS PAN3 PBXIP1 NET1 NUMA1 CCNL1 GPATCH4 PPTC7 IPPK SEMA3C RPL12 LNPEP DHX33 MTCP1 ADISSP FAM241A MKLN1 SLC37A3 POF1B MT-ND4 USF3 HMG20B NOB1 PAPSS2 N4BP3 ASCC3 SP4 ANAPC1 VPS13A SELENOP IRS2 DEPTOR MLST8 LUC7L2 TMEM54 OTUB2 FAM20B TMEM116 WDR82 PHLDA3 TMEM186 CHD1 EFTUD2 TRPM7 ERBIN TRIO C1QBP WDFY1 GPATCH1 PLIN2 PRMT2 KHNYN JUND MTERF4 ACTR2 RPL36A CCN2 RAN NELFCD CYBC1 PARD6B TRPC4AP HBP1 RPS4X RPS24 KLF5 ZBTB35 ATOSA KDM2A INKA2 PPP6R3 IFI6 GART IKZF2 VPS28 PHACTR4 MACIR ARL6IP1 CNST MPZL1 SPATA21 SETD7 H3-3B FRAT1 EIF3B CREB1 PLD6 H2AP RPL22 PRPF4 PTBP2 XRN1 UTP20 EIF3A NUP205 REEP5 YIF1A EHD4 ZMAT3 VDAC1 SSU72 TPRG1L SEC24D TOB1 MRPS23 SDK1 CCDC47 HMGCS1 TIGD1 RTL6 ST13 CDR2 DNAJB4 RAB31 PBOV1 H1-2 NAT10 ATP5MC1 ANK3 PLSCR1 COA7 AR SEPSECS MAPKAP1 H4C1 CADM1 C1orf216 CAP2 SHOC2 NADK2 TJP1 MANF VMA21 KBTBD2 ARFGAP2 PATJ CTR9 MDC1 ADGRV1 MPHOSPH10 MORF4L1 KIAA0513 BAG5 PLK2 DCUN1D3 PAK1IP1 DDX18 KRT15 EPAS1 RND1 SNX33 MYO1B PISD RPL28 ANKRD1 DYNLT1 MEX3D TFE3 FAHD1 RPL7A SMARCA4 NUAK2 NUP153 AEN MOCS2 H2BC12 NIP7 DDX55 MEGF9 EML5 NUDT19 TIMM21 TJP2 FSTL3 TUBA1C FAM8A1 STOML2 NAB2 GAL SYNC SDE2 BLTP3A CIPC PCYOX1L DIAPH2 RAPGEF6 SLITRK6 ZNF473 ADI1 USP31 PARP9 CLPB SH3GLB2 ZFYVE27 USP8 CTNNA1 SAMD9 ZNF26 SYDE1 SLC25A24 TMEM170A LRRFIP2 AMER1 ZBTB21 SBDS HSPA9 PAFAH1B2 SYDE2 YRDC DAPK2 ANKRD46 CDK11A TEX10 NOMO3 TMEM120B NUP62 SQLE CLEC2D PRSS12 PSMB6 PARD3B CTSA UBA2 MAPRE3 HNRNPK SUN1 CSRNP1 RSRC2 WDR43 XBP1 TMBIM6 PEX2 RIPK2 PDCL FARSA GRINA ARHGAP29 PMPCA IARS1 RHPN2 ARL3 PCNA ACADM OVOL2 FOXC1 ATP2B1 ZKSCAN1 CEMIP2 NPEPL1 PPM1A LRATD1 SC5D MRFAP1 SERTAD3 ENDOD1 KCTD21 IL13RA1 MTHFD2 TMEM164 BRIP1 ACAD9 GASK1B RPSA NDUFAB1 PRRC2B CEP43 INCENP MCC TGIF2 TRIM28 ARHGEF37 MGA AGPAT5 EIF3E LAD1 CRIM1 ERLIN1 C1orf122 PPM1K MORC2 GINS2 PREX1 PTGER4 MTPAP FRMD6 RBL2 EPRS1 NADSYN1 GUSB PSMB7 BLVRB SYT12 H4C4 ATP1B1 BAG6 NR3C1 RRP1B SGMS2 AFAP1L2 DRAM1 CXCL12 ROCK2 HEATR1 PTCD3 NRBP1 CCDC85C LTO1 UQCR10 NDUFB7 PILRB IBTK TIPARP MAN1A1 SNAP23 ARHGAP12 PKIA ERBB4 FUBP1 RAB15 UPRT PUS1 RPL26 MAML1 SNX1 PRDX1 L3MBTL2 PMAIP1 AARS1 NBR1 LYSMD3 SLC7A1 CCND1 CROT EEIG2 PSMD4 GCNT4 SGK1 MYLIP PTGES3 PDCD2L ELOB USP32 GEMIN5 H4C16 PLEKHH2 KAT6B PTEN TRAPPC2L KIF18A NPY1R ETFRF1 TOB2 NACA STRBP WWC2 MGAT5 LRRC58 MCMBP FMN1 CSRP1 SRSF5 OTUD7B WDR5 NSUN2 TACC1 GNB5 PRSS23 UBL5 SORT1 RAB9A ETAA1 NXT1 TFAP2C NSFL1C WEE1 GLA FNIP1 TMEM203 HEG1 B3GNT3 ZC3H11A RWDD2A NOP10 TBCD GTF2A1 COL5A1 NIFK CEP350 TOMM5 MTO1 NME2 PPIB TBL1XR1 VAMP8 PLOD2 GIGYF2 HSPB1 CLIP4 PATZ1 AARD TMEM185B ZBTB42 MYB SGMS1 PNPLA8 RPS7 LONRF2 PAWR MIEN1 MT2A PRSS8 PGK1 NHSL1 SLC22A4 FUNDC2 RAB23 MTA3 BRIX1 RLIM ACAA2 PLEKHM3 SH3BP4 RALGPS2 KCTD7 IPO7 PSAP KDM1A PGBD5 LARP6 ATP8A1 FGFRL1 VXN MBTPS2 MBOAT2 RPL7L1 TMEM60 RAPH1 IGIP PDE7A RAB10 LMX1B PTRH2 ARL4A WRAP73 BOD1 FAM120A F3 PES1 CBX6 GALNT10 WDR35 HERC3 FAM110B PCDH17 ROBO1 MMP16 SALL4 TDG BAG3 ZBTB40 MRPS30 ITPR2 SGCG TEP1 CALM1 MCM6 CENPH LYRM7 CBL RPGRIP1L CYC1 LPGAT1 VGLL4 PFN1 UBE2K SFXN2 LSM4 ZBED4 COA4 SNX14 ZNF33B CSAD PRSS22 ANXA4 PAXX FST IDH3G LHX4 TP53INP1 ZFP36L2 CDK6 NUCLEOLIN MMAB HILPDA DYRK1B HSP90AB1 PDP2 BICD1 TMEM229B PABPC4 CCT2 DZIP3 WNT11 MTRFR ZKSCAN5 MSX2 AKAP1 ROGDI ZNF552 NIBAN2 TNFRSF12A SNRPA RPS18 SLC39A10 GEM SPOUT1 TTC14 ARL8B SLC25A23 IRF9 EIF3C TMA7 CDK17 C6orf120 ZNF598 SPDEF MICAL2 MTERF2 CBX8 SNRNP200 LRP10 CCT3 CUL1 MT-ATP6 PCDH7 CPT1A ELOA MED21 C6orf132 TRMT61A RGS2 MRPL57 FLAD1 BTG2 PLAU AHSA1 GPATCH2 PGM3 TXNRD1 RABGAP1 MOV10 ELOVL7 ISG15 CCT6A PBX1 CMYA5 CTNNB1 CMTR2 FZD4 AK3 TET1 DCTPP1 PFKM PYCR1 RNFT1 ZNF121 CCNJ TUBA1B NCBP1 SLC39A9 BMS1 ANLN ESF1 UBL4A PTGES ATP5F1C PHACTR3 HELZ HSPA13 NDUFS5 TANK PRDX4 SESTD1 EIF2AK2 MAT2B MON1B FAT4 TRMT112 MARCHF7 KIAA0319L PAX9 HIF1A CCDC68 POGK MRPL53 DDX56 PHLDB2 KLF7 CFLAR CCDC186 JAK2 UBAP2 PHF6 KRT18 CA2 NBPF1 SAMTOR BCR PGM2 ZNF766 ZNG1A FTSJ3 CCSAP FBXW5 RPL30 ELK4 UBP1 IQGAP1 IFIT5 NOP14 COX6B1 RIOK1 TNRC6C WDR77 UQCRC2 IFRD2 BAK1 MMD CXorf38 CAB39 DOCK1 TFRC CHSY1 DNMBP MCCC2 PSME4 CD44 GNL3 P2RX4 MAP2K4 PHF2 METRNL ZNF519 TPD52L1 LTV1 CANX ADCY9 HOOK1 SNRPG CUL3 SLC16A6 NBPF4 SLC5A3 STARD3NL CYFIP1 EEIG1 KLF10 DDX28 WWC1 EPS15L1 PPP1R2 STARD10 HS3ST3B1 CDC37L1 LRP8 RPA3 MATR3 BMPR1A IMP3 ZNF267 SF3B3 CD55 RCAN1 XPC NACC2 TGFB2 ST8SIA6 RFT1 ZNF641 BRD8 E2F6 RFX5 CHD2 TSR1 PGPEP1 PLD2 SLC25A5 HOXC13 ZSWIM6 ARF1 ZFP14 CTU1 EXPH5 RCOR1 PPP1R3C AMMECR1L CCDC180 CMTM6 MPZL3 ZNF704 MARS2 DUSP1 TMED8 TRIM35 IL6R PDE8A OSBPL2 TFDP2 TMA16 ID3 SMYD5 CDKN1B NOLC1 ABCC5 PIK3CA G3BP2 PDIA4 B4GALT1 TCAF1 ZNF581 PHLDB1 GTF3C4 TRAP1 STK24 NEDD4 ZNF324 HMCN1 PDS5B USP43 CHORDC1 MT-CO2 IER2 MLPH MYL6 REXO4 GATAD2B ZSCAN16 PHLDA1 POLR3F SPOPL SLC11A2 SLC44A1 UBTD1 MED30 ZNF749 SHB CARD14 RBM41 UBA5 KIF5C HSPD1 EIF3J POLR1B PRPS2 CCDC71L MICOS10 TNRC6B ID1 RIT1 GTF2IRD1 PARP8 ABHD5 MIMS1 NOP58 FRAT2 TBKBP1 MIPEP KCTD3 KAT2B BYSL RPS6KA3 CEACAM5 TXLNG NUFIP2 TMEM127 GREB1 FEM1B SOWAHB SOCS3 KDELR1 ZNF564 STN1 ZNF248 ANXA3 KLF9 FAM234B DDIT4 HAUS2 TRNT1 MINPP1 UBC NONO TOMM70 RBBP8NL ATP9A SENP6 ARMCX6 MMADHC OSBPL8 DTX3L PGM2L1 PRXL2A RPS6 HPDL PWWP3B TNFRSF10B NDUFB3 ZDHHC12 C14orf132 CHKA CNOT8 ERRFI1 NQO1 CSGALNACT2 NOC3L BAG1 MYO5B CCDC14 MYC CCT7 NEBL FGD4 FLNA ZNHIT6 NFKBIA ACIN1 BANF1 RPL13A FAM107B TRMT1L SLCO4C1 MRPS35 SNU13 MYOF SEC61A1 PCDHGB7 FUCA2 ZNF485 RNH1 HSPA1B AP1M2 C18orf21 ABCF2 COPB1 EPB41 RASA3 TMPRSS2 MXD1 UBA52 FERMT2 ENPP1 LIG4 TMEM102 PGAM5 RPL4 MACC1 MYBL1 SLC30A1 RPL21 OXSR1 GPI ERBB3 OPA3 CLTC GFRA1 ELF3 LSM11 EEF1A2 MME KLF11 CETN3 TCERG1 ATP5F1E DDX47 HPS3 PODXL STXBP5 PDCD5 U2SURP PRMT1 CREBL2 CDC37 FLNB ELP2 ALDOA ALDH3B2 GAN CLK1 GPR157 RRM2B POC1B SH2D3A TMEM11 ERLIN2 STYXL1 PCF11 ZNF593 COLGALT1 FEZ2 ZNG1B RPS16 MRPS25 HEATR6 TRAM2 UNK ZNF217 PMP22 SDHAF1 COX6C DDX41 MACF1 ABCE1 ZNF780A LAMA5 DPH2 RIC8A SLC25A25 CXXC5 LUC7L ENC1 CTPS1 ACAA1 SS18 TPBG AZIN1 YWHAG SKIDA1 SIX4 ZCCHC17 ZBTB24 SYF2 STARD7 POLH DMXL1 ZMPSTE24 ENTPD3 FAM20C TOMM40 ICE1 EGLN3 FBXO33 SFMBT1 TP53BP1 GSE1 UBN2 ACSBG1 PMEPA1 FREM2 CDC42EP4 MFN2 SPINT2 TBC1D2B JADE2 PDP1 ITPR1 SLC25A32 PPP1R3B GBA1 MRPL50 CDCA4 PKP2 CDC6 NDC1 ULK1 TSPAN15 MPDZ MRPL17 INHBB SUMO1 DNAH7 MAP3K1 GID4 PLEKHF2 DDX31 HDGF LARP4 CPEB4 PIK3R3 SMIM15 PLEKHA6 UBE2T ACOT8 EMC1 BDP1 RNF185 UTP14A SLC35E1 KCTD5 CARNMT1 PTMA MTHFD1L FPGT DIPK1A EPHA4 HYAL2 WDR3 ZNF737 CHST10 FAU FAM89A ASB13 EIF4H NHP2 ZCCHC8 UFM1 UTP15 KLB OSBP DHX36 DHODH PNP ADAM15 VASN AHNAK QSOX2 HINFP TGFA KIF20A HNRNPH1 RPL10 GAB2 IGFBP4 NFKB1 IER5 FASN FZD5 SRSF3 PHACTR2 HTATSF1 KLHL28 CENPA GLUL RPL18A EBNA1BP2 SH2D4A SLC25A19 LRPPRC TMUB1 CYP26A1 FANCD2 OSTF1 GAB1 FUT9 NOS1AP CIP2A MDM4 KRT13 ARRDC3 RPL34 ALG10B DMRTA1 CDC42BPG SRSF7 SDR39U1 ST8SIA4 PSMB4 KLF16 SHMT2 UTRN CLCN3 SPTSSB ZNF416 PRPF38B ATP6V0C POLR3D UBE2L6 AJUBA THBS1 MANEA SNRPD1 ZNF595 GOLGA5 ADGRG6 AIP TUG1 LEMD3 RPL35A WDR89 HSD17B11 LRRC1 PUM3 TRA2B CSTPP1 MREG TTF2 COPA RET SNX3 ERCC1 ATP6V1G1 SSR3 IQCE FAT1 JUNB HEXB ZNF451 NOL8 SEC61G DUSP2 FAM111A NPNT FGFR1OP2 GULP1 AGGF1 FHIP2A GGA2 ALDH7A1 CHMP5 UGCG PSMD13 TFB2M VPS4A LRBA CENPF TRIM24 GTF2I C11orf58 MAT2A CCNT1 SYCP2 PSMB3 HSPA8 PARL DCK VAV2 MAP3K2 FLOT2 EMC10 H2AC20 NMD3 CDKN2B LRCH1 DHRS3 FKBP15 DDX39A ENTR1 PRMT5 SRPRB SENP3 H2BC15 PFDN4 RRP15 INPP5F TSKU ASPNAT RPRD2 RPL10A TOX4 TXN AVPI1 HCAR1 CCNC SLC25A29 ITGB8 MT-ND3 UGP2 HSP90AA1 NPM1 MKNK2 TOP1 CYTH2 RPL37A ETF1 TMEM64 MISP RBM39 SCYL3 STAG2 HNRNPAB MAVS PLPP3 ODR4 ALKBH8 CIDEB TLCD3A DCAF16 TCHH NBPF10 ARHGEF10L TOR3A H2BC21 SRP19 PLK4 THAP12 GALK2 MEAK7 CSRNP2 EEF1D MEIS1 SLC25A42 PEBP1 BICRAL RPF2 HIC2 TRIM45 CALCR RESF1 NCOA4 RAB32 LHFPL6 DDX5 DDX20 SLC38A2 FGF18 CLNS1A ATP6V0E1 ZNF669 ZDHHC7 CALM2 FAM47E URB2 ADAM32 ITGA2 SNRPE ELMO3 MTRF1L MPZL2 RPL37 CDYL2 DENND4C RAB27B OGA LYAR ITGB4 SNAI2 GPR153 LYSMD2 H3C6 VSIG10 NDUFB9 RERE LGR4 PPAT PIGM IMPACT SLC39A8 TRPS1 RPLP0 NCOA3 LRRC8A RHOBTB3 SMARCD1 EIF2AK1 RPL9 TPM1 SLC26A2 VKORC1L1 TMEM268 MAPK8IP3 FIGN ARHGAP21 EEF1G ABCA1 HSP90B1 TIMM17A SNX5 PPM1G MARCKSL1 RBM12 HAGHL GPR137C RCL1 DIDO1 STAM2 SINHCAF HNRNPU GRWD1 PARS2 TEF DCAKD ABHD17B XIAP G6PC3 AP1S3 RRM2 CAND1 SPINT1 SLC25A38 FAM110C BASP1 OSGIN2 NKRF KDM5B SLC15A2 YTHDC1 ASF1B DNAJC7 VAV3 MTAP ZNF696 LNPK ADO KIZ TRIM23 PALB2 ALCAM USP36 SAMD15 ZMYND19 PSMD14 SLC16A1 ZC3H15 GTPBP2 TYW2 HLA-E POLR1E NDUFAF4 STRN4 PDCD2 UFC1 OTUD1 MLEC KGD4 ANKRD40 POLR3K CREB3L2 DGKE UFL1 ARK2N PUS7 GNAS TC2N ADAM9 GAA ALDH1B1 CBLB ELF1 UXS1 RAB5C PRKCD SGSM2 RBM23 MDM2 TSTD1 RNF223 FTH1 RPL35 SMNDC1 DDX21 EEF2KMT USP5 ATP5MC3 TSC22D1 LPIN3 TBCA TAF4B FAM168A RPS28 HIP1R KIF21A MXD4 TRIP11 KLF6 PPP4R1 MGMT ZNF654 MRGBP SMYD3 IMP4 SNTB2 IRF2BPL RNASEL CHCHD2 SCARB2 NRIP1 FOS LGALS3BP BBS10 MTR RTKN2 RPL27A MYDGF STON2 YWHAB KRT8 ALMS1 KRABD5 NR2C1 PDXP TRIM4 RRS1 TIGD2 ALAD NMT2 OTUD6B YBX1 ANKIB1 BLZF1 VEZF1 COG8 SEL1L3 HEXIM1 TAF1D HSPB8 BATF TOMM20 IFITM10 MGAT4A NBPF11 DNAAF9 HTR1E SACK1H RPL41 ZBTB9 CAPN10 RNF139 SELENOI CDK9 H2AC6 SHQ1 SERTAD4 BCKDHB TXNIP SERBP1 C19orf44 MT-ND2 ADAM10 TTC21B GTF3A SVIL PPP1R37 MICB NUP35 PSEN2 POLDIP2 LZTFL1 NOP16 TENT5B DKK1 LEPROT APC TRIR ZNF324B NCBP2 TOMM22 UQCC1 DDX10 HNRNPC CORO1C TRUB2 CHPT1 IL17RB SHISA5 RRP9 EEF2 MINDY1 IER3 RNF40 ITGA3 CAMK2N1 HSPA4 DENR ZNF586 AURKA PA2G4 PTOV1 UTP3 GPS1 RAB3D ATP5MG RSBN1 RPL15 DOP1B ZNF331 LRIF1 NLE1 RIF1 LARP1 JMJD6 SLITRK4 SERTAD1 OTUD4 MAN1B1 PRKAB2 IDI2 CARS1 LIPH RARA HID1 EIF5A YBX3 TNFRSF1A ACVR2A RPL7 CRTC1 ZNF783 CCDC88C PCBP2 RPL29 EIF5B NUDT12 PRR15 PSMC4 CHML NUAK1 RPSA2 LATS2 ABHD4 CSDE1 UQCRH NOL11 RPL8 FEM1A SH3RF1 EIF5 PRELID3B HSD17B10 ARFGEF2 EMSY KCNG3 CSPP1 ATF4 ATP1A1 SLC31A2 NANP BRI3BP PRDX2 WNT7B TUFT1 SF3B5 YIPF6 UNC13D KCNC3 GPRIN3 USP45 MRPS26 LDHD MRPL49 CCDC137 DDX60 FIS1 EID1 PUF60 TMEM243 SRGAP2 CYRIB CD109 SESN3 CITED4 DENND1B SYNCRIP HSPA5 ZNG1F TAF5L PI4K2B TPD52 LSG1 SOWAHC RGS16 SH3BP5 HNRNPA1 PDCD11 ACSL3 SLC35H1 CITED2 NR5A2 IFIT1 TUBB4B GRB14 C5AR2 MYADM EMB RPL27 LIMA1 SLC27A6 TERF1 ARMC6 ERN1 ZNF738 CEP95 NBEA TMEM237 FAM171B TSLIG3A PIM1 AASDHPPT UTP18 ARHGAP5 SLC2A1 NOM1 SOCS2 AIRIM PFKFB3 PTPN14 ZNF565 ARHGEF18 FAM32A RCBTB1 VCL MOCS3 PITPNB MARVELD1 SLC35D1 LAMTOR3 SNAPC1 ESRP1 FURIN SOX3 CARF SMIM3 NCAM2 MCM2 PTGER3 PRLR MRM2 PEX11A CAMK2D ABCA5 CGN ELAC2 BPNT2 ARID5B CCDC86 CAV2 ACTB RPS11 AQP3 MRPL15 BCL2 ZC3H6 EHBP1L1 RANBP17 WDR12 RBMS1 CTSH DUSP4 CREBRF PRMT6 TPST2 CHCHD4 THOC5 UBE2D3 CA12 FN1 FUT4 RPL6 PSMD12 RBM3 PSMD6 EPS15 PRMT3 MAP10 DNAAF2 EDN1 RB1CC1 TNPO2 MED13L POLK SH3BGRL AZI2 PABIR1 TGM2 RNMT ZNF8 LCMT1 HMGB3 POGLUT1 P2RY2 SF3B1 LY6E SACK1B STC1 USPL1 H4C11 HDDC2 BMPR1B YIPF5 EEF1B2 PLEKHM1 LAPTM4A TIMM8A C1QTNF6 GCOM1 PLAC1 MRPL47 IRS1 YTHDF1 DEDD2 SBNO2 RPS26 NHERF1 XPO1 ARMCX1 TBC1D9 SLC25A36 NPHP3 NUP210 PKIB SLC25A3 MAK16 MRPS16 NFYB MRPS21 RPL13 ATM CAMSAP2 SHROOM2 LRATD2 ZFTA DYNLT3 VCPIP1 MYCL DFFA DNAJB6 XPOT RHEB ZMYND8 MXD3 CCNB1 TNFRSF11B RBM6 GALNT4 HNRNPF CRKL PRP4K TFPI

Column: 12864_2015_1541_MOESM3_ESM.xlsx-S2_-_A-Additional_Table_S2_-A_Skipping_Exon_Ct-ERβ
Genes (941): USP48 SERF2 RAB5IF MAP2K7 TNIK TUBGCP4 UBL7 SLC38A9 SDR39U1 SYT7 HYKK SSBP3 DNAJB14 DHX33 DMKN SMPD4 BAX QRICH2 ARMC9 TBCEL CRCP MFAP3L FOXN3 CIT STX16 TMEM50B SMARCA2 CCM2 SUCO GLYCTK CTNNBIP1 CCSER2 TPK1 LETMD1 PICK1 FAM76B MVK TIAM2 CNOT2 MRM2 GALNT11 SPOP SELENBP1 LRIF1 PTK2 GNAS CADPS2 KDM6A MCCC2 MAN2B2 TCIRG1 CHD8 TNRC6C DTNA CD151 GRHL1 ANKMY1 MARCHF2 IAH1 ZNF592 RPS6KA3 SLC4A10 PIGN LRP12 HDLBP SMAD5 BCL11B STK32C BAD ZNF195 BACC1 ZNF713 ARHGAP12 KIF27 TMEM254 KNTC1 ZC2HC1A ARMCX5 RNF7 DYRK1A HNRNPUL1 SLBP CCND3 RTN4 IRAK4 ARHGEF11 TP53INP1 PFKL DELE1 ZCCHC10 DICER1 CHEK2 TPD52L1 SMUG1 ZNF772 MAP4K3 SLC11A2 UNKL BRCA2 SPATA7 SMG1 STAU2 AKR1A1 XPO1 WDFY3 LARS2 PAAF1 REXO5 PPP2R3B KMT2E TMEM167A BRD9 IL17RC HSF1 ZBTB25 CASK PROS1 SCUBE2 UBE2D3 NEK6 PIP5K1A SPATS2L ATP6V0B CAST UBE2F LRP8 MTMR2 EIF4G3 NUMA1 ASPH LZTFL1 SLC35A3 ZGRF1 PHYKPL DHRS4L2 FAM114A2 ATG7 NOL10 RTF2 ARL13B IGSF1 LMBR1 SLK RHOT1 PPM1B PRR4 C2orf76 FBH1 GGA3 CEP128 SOCS4 COPE NEK11 PXYLP1 TEP1 KIAA0586 KRABD4 MOGS ADPGK DNMT3A MEAK7 PGAP1 CTBP2 MCOLN2 RPN2 ZNF37A ZNF620 ZNF621 PPM1N ANKRD36B G3BP2 COA1 CATSPERB AFG1L CFAP119 PIBF1 ZC3H18 DENND1A ORAI3 PRSS22 GOSR1 NIPA2 CCDC148 RESF1 SMAD6 TRIM16 NSD2 CCNDBP1 LYRM1 CSPP1 NEO1 PPP6R3 KCTD21 MIOS SIN3B SRSF4 TMC4 CLK1 DPP8 MROH8 PXN ACADM KIF12 DEPDC1B FADS1 OASL KIF16B RPGRIP1L EPS15 GALE BCS1L UBR1 FILIP1L SGMS1 ZBTB21 C6orf52 FBXW11 OSBPL10 TTC6 NAPB PUF60 TLK2 METTL6 ZNF507 LUC7L MAGI1 EPM2A TCP11L2 NIPAL2 APBB2 CTBP1 CDC42BPB GIT2 NRSN2 TRIQK SLC25A30 PATL1 ARHGEF12 CERKL TSC22D2 ARIH2 COBLL1 GPR157 TPCN2 NGLY1 MAP7D1 KRIT1 ANLN STARD4 LYPD6B RANBP17 PLEKHA6 PPP3CC LCORL RAD51D CHD2 AASS OCIAD2 EEF1D APOL3 DST PIGF CDK4 SENP1 FANCI ZFYVE16 ADIRF TPRA1 PALLD MATCAP2 MAP3K4 KIAA0319L HMBOX1 AGTPBP1 NAB2 ABL2 PPP1R1C TFDP2 TTI1 ADGRL1 PTPN12 KTN1 ACTR3B CSNK1A1 CCNE1 TBC1D22B SIPA1L1 IFI44 THADA ZNF138 ASCC2 TBC1D1 ZNF185 SAC3D1 EVL GFM2 CHCHD4 ASAP1 CEP162 PCYT2 KIAA1191 PBRM1 PPP6R2 MATCAP1 CTSC KDM4C RNF181 AOPEP NEK3 NPNT LRIG2 NIT2 ATP5F1A MOB1B POLR1A PRR3 PIGB ANKAR SMPDL3A ATXN2 NUCB2 GUCD1 SLC35F2 MBNL1 C2CD3 ECHDC2 ZNF852 PHLDB2 NFIB ARHGEF10 ETFRF1 LSM14B MIF4GD RCHY1 DAGLB BANP MPPE1 BLCAP RDH13 RAB3GAP2 PIMREG CREBZF HSDL2 PPIP5K1 OFD1 TMEM14B LTBP4 PEX2 SLC9D1 ERCC6 ZNF333 CIAPIN1 CEP63 DCAF17 EPS8L2 ZNF239 DCUN1D4 MBNL2 KLHL8 ZNF821 C6orf136 TMUB2 DMTF1 TLK1 SCLT1 PRUNE1 STRN3 PLEKHA7 ELMOD3 SPIDR ABHD5 THBS3 RABGAP1L UBE2Q2 SCAF8 PWWP3A QTMAN ZNF107 ZNF142 EPN1 PDCD6 CEP95 B3GALNT2 TCF7L2 NR2C1 NACA DDX11 FN1 MAPK9 EHBP1 COP1 TMEM116 STAMBP SENP6 HIPK3 GPR137B LRRC51 SERGEF PRLR NKTR CASP3 FDXR MKNK1 ZNF266 ZNF28 KANSL3 MANBAL KCTD9 PRKRIP1 STPG1 NDEL1 LRRCC1 ITM2C PRKAB2 TAF6 VPS8 UPF3A RNF146 PDE8A DCAF8 TAB3 TRAPPC6A KDM2B DNAH14 RBIS AKR1E2 IDNK SGO1 BRD8 FANK1 CCDC91 OLFML3 IL1R1 ZFAND6 SLC35B1 ARID1A NBEAL1 EPN3 RET ELL2 DAG1 RERG BARD1 DIAPH2 QRICH1 DEPDC1 TBC1D5 LARP4 ZMIZ2 ST6GALNAC5 SLC30A6 STXBP5 AFMID ATPAF2 AGAP1 ARMC6 LIPT1 IQCB1 SDR42E1 PARPBP CETN3 AK2 STK25 GALK2 SYNE4 AURKA SIK3 AMDHD2 ELP3 PACRGL CHIC1 PFDN5 HSF2 CRELD1 FBXW8 XPO4 OTUD3 PABPC4 ANKRD28 HNRNPD FAM219B IFT140 WARS1 ZNF292 ANGEL2 ENTPD6 PUS1 ZNF133 PIKFYVE PLS1 RAPGEF1 GORASP1 DUS2 SLC10A7 GLRA3 SYTL2 ANXA2 ETFA RWDD1 METTL26 ARID1B ATG10 DOP1A PARD3B IQCH ITGA3 CACNA1H TMEM263 PHC3 TESMIN RMND5B RPAIN POMT1 CREM ERI3 HNRNPA1L2 CALCOCO1 HELQ FAM193B IKZF2 EXOC7 SCAI MTERF1 UQCRH PRP4K SEMA6C UGP2 PALB2 POLL GUK1 MRNIP POGLUT3 ZBED11 C20orf96 FBXO38 TRAPPC12 FANCL PEX7 ZFAND4 GPATCH2L PAX9 SREBF2 MDN1 SLC4A7 LENG8 SPG21 PCNX2 ALMS1 STK3 CFAP44 ALKBH2 ORC4 DHX15 NEMP1 ASXL1 ZNF44 CBFA2T3 TTC13 SNAP47 THAP12 TYW3 AHI1 AMZ1 MED23 MVD TAMM41 RAPGEF2 DENND2C USP46 DUS4L WDR20 IPO11 CHD1L NUP50 CDCA7 CARF C14orf93 BTBD10 IPO7 OGFOD2 CD44 S100A13 SDCCAG8 CCDC122 RNF121 ACIN1 PPP3CB PDPR AKAP10 PSPH PIP4P2 IP6K2 BTBD9 TRPT1 FGFR1 MAPDA BLOC1S6 RNF10 HPS4 NME6 ZNF528 ZSCAN21 NMI PAM KIFC3 TBC1D31 RAD51 SETD5 SLC33A2 MOK AP3S2 PRRC2C SKP2 SLC38A1 TBL1XR1 MIGA1 RELL2 GPATCH2 USP3 SGCE NDRG2 PPP1R12B ZSCAN31 TMEM260 WBP1 PLEC HMGN1 ATP6V1E2 ATP9B HELZ D2HGDH SUN1 ZNF197 METTL22 SERPINB6 SCMH1 IL15RA NEBL SLC50A1 FKBP7 DSC2 ZSWIM7 PDZK1 MARK3 PUM2 TMX2 DDR1 ZNF573 NR1H3 SNX13 MLX COQ5 LCOR SUPT20H RBBP6 DHX35 ABCA4 TAFAZZIN GRM4 TMSB15B EPB41L1 CLDND1 VPS29 REPIN1 DNM1L TASP1 TPM1 RECQL5 KYAT3 USP53 LRRC27 FMO5 NFAT5 CDK16 FUCA2 VEZT CENATAC PHF21A RBCK1 HYOU1 USP28 TTC8 TAF1D KANSL2 CEP43 PCM1 TKFC NAB1 FGD4 CGREF1 PATZ1 TSSC4 CYB561D1 TEX10 CLDN15 SYCP2 FUBP1 SPATS2 NDUFAF6 CLEC2D STK36 C4orf36 PPIP5K2 PPP4C ZNF232 ALG11 ENC1 ATL2 ZNF263 NUMB FTO CCT6B ANXA11 FRS2 CNOT1 WASF1 LDLRAD3 ODF2 ARHGAP42 TMEM165 FANCM UBE2W ATG16L2 SEC22C BDH1 LCLAT1 GIGYF2 RAPGEF6 NUDT13 SLC2A13 DCAF6 PPM1A HSPA4L IPO13 PHLDB1 MAN2C1 GAPVD1 RREB1 STK38L FIGNL1 SYT1 ENOX2 NCOA1 RRBP1 USP33 BCL2L13 ASCC1 CDK7 RNF32 LIN9 LPP GXYLT1 ZNF143 NRCAM STIL SNX16 ADNP LARP7 ZNF280C CDK5RAP1 HMCN1 CPT1B DEPDC5 ARFGAP1 FAM161A GMDS ATRNL1 RIMS2 TYSND1 OCIAD1 TRMT2B DEPDC4 NCAPD3 ATG13 TMEM267 TSLIG3B TOM1 FAM193A ZNF33B UACA ENOSF1 IMPA1 TEX264 RNF170 RFESD TASOR2 PLAA SIRAL2 KIF24 ZNF605 HIRIP3 U2AF1L4 CCZ1B UHRF2 ARHGEF39 AP1G1 VSIG10 ADARB1 KRABD5 ALG13 HAUS3 DNAJC5 SEMA4A MUC1 PDZD4 MAVS RAD51AP1 RNF13 LCA5L ATP6AP2 BBIP1 TMBIM6 CCDC14 SAT2 STAU1 ITGB1BP1 RPP38 SOS1 CACNB3 AASDH MTMR10 FASTKD1 LARGE1 ATG12 EXD3 ZNF433 CDCA2 MXD4 CDK11A TOP6BL RAB30 MECR MPDZ ZHX3 PHKB TM2D3 TBL1X SPAG1 PEAK1 ARMC8 CBFA2T2 METTL8 PRELID2 GLCCI1 TMEM18 TAPT1 TRPC1 CHD3 TSLIG1 MORN4 CHTF8 MNAT1 NAT1 KLHL24 SESTD1 JOSD2 AP2B1 YAF2 ZNF461 PLSCR1 ARHGAP17 ACOT8 DCLRE1C FAHD2A PTBP1 ECT2 BPHL UEVLD ARF3 NUP58 ERC1 YPEL5 PRPF18 DENND10 FGFR4 PHF11 PRPF39 RNFT1 KMT2A XNDC1N LMO7 ZNF7 TMEM161B BRCA1 RPGR ZDHHC17 PLOD3 SLC2A8 PDK1 CANT1 RLIG1 PCSK6 GCOM1 MTO1 PSME3IP1 C8orf58 CYP2J2 CTNND2 ANKRD17 ZNF227 CEP192 GLT8D1 CYP20A1 TRIM36 RBM4B ZNF681 SMIM29 RPS24 CEP83 NEK1 GCNT1 ZNF680 STRBP ANKRD13C CAPN8 IMMP1L HDAC2 ENTR1 SHC1 ZBTB24 PHF5A GATAD2A SUMF1 DPH7 RARG CUL3 CHKA IFT88 TCEANC MTX3 SMC4 MFSD8 FKTN LDAH PACSIN3 THRB BRD10 CDC45 HPS5 ZDHHC24 PIK3CB

Column: 12864_2015_1541_MOESM3_ESM.xlsx-S2_-_A-Unnamed_1
Genes (945): C4orf36 KDM2B LSM14B PHC3 SAT2 WDR20 ASAP1 ZBTB25 DAG1 BRCA2 RBIS XPO4 KANSL2 LCORL CADPS2 PLOD3 ANGEL2 SMAD5 THAP12 HMBOX1 ZBTB24 IDNK ZNF605 EPB41L1 ZC3H18 QRICH1 AP2B1 TSSC4 PTPN12 UBE2D3 DHX33 KLHL24 PIBF1 ZNF185 SDR42E1 NFIB CYP2J2 SLC38A1 RWDD1 TAPT1 METTL22 TSLIG1 RECQL5 KRIT1 ENOSF1 ANKRD13C ABL2 ZSCAN31 IQCH SMAD6 FAM219B FILIP1L FBXW8 ASCC1 BANP FMO5 ECHDC2 TTC8 ZNF852 MTERF1 TYW3 STK38L RAB3GAP2 SIK3 CGREF1 CDCA2 CCDC122 LDLRAD3 CHD2 ZNF263 DENND10 TBC1D31 ARID1B KIF16B ZNF28 QRICH2 IKZF2 AOPEP FBXW11 GORASP1 PIGN CHEK2 CYB561D1 ABHD5 IFT88 AKAP10 NEK6 FANK1 FKTN PEX7 OASL MAN2B2 FGFR1 HNRNPA1L2 EXD3 RFESD ELL2 OLFML3 TEX10 MECR FTO OTUD3 ACIN1 NAB1 PLS1 COQ5 PARD3B REPIN1 STAU2 TOM1 RBCK1 BPHL GAPVD1 RBBP6 PHF11 GFM2 TRIM16 SELENBP1 ZNF621 CHD8 TMEM167A ZNF681 LYPD6B HNRNPUL1 ZNF239 DMKN NDEL1 TMUB2 PSPH ZNF507 XPO1 DICER1 FIGNL1 RPP38 MBNL1 MAGI1 CEP63 PDK1 IFT140 PATZ1 GCOM1 CEP83 DIAPH2 RLIG1 PIGB MARCHF2 USP48 ANXA2 UNKL SETD5 TEX264 CCSER2 SLC10A7 VPS8 UPF3A TPRA1 COPE NMI TM2D3 CCDC91 TP53INP1 ZNF528 CASK DUS4L PUM2 ZNF821 ADARB1 SEMA6C PLEC NEK11 NCOA1 HDAC2 DPP8 ST6GALNAC5 PPP3CB NBPF11 SCUBE2 ATP9B CDK7 CASP3 NPNT STIL SCMH1 FAM161A THBS3 PRP4K RESF1 PPP3CC TIAM2 SYNE4 CDK11A RNFT1 CTSC SMARCA2 STX16 RAD51AP1 ZFAND6 RNF181 ATG10 TNRC6C NAPB PRKRIP1 IMPA1 C2orf76 NUP50 GPATCH2 GLYCTK MFSD8 MPDZ CCNE1 TRAPPC12 DCAF8 CHKA KDM6A SEMA4A RAB5IF SLC38A9 CERKL CEP43 UBL7 SPIDR FN1 HIPK3 TTC6 AP3S2 EPN1 SUN1 TOP6BL PDZD4 DNAJB14 BCL11B PFDN5 HMGN1 EPS8L2 ZNF142 CFAP119 ZDHHC24 TMBIM6 CLDND1 SYT1 UEVLD MKNK1 AFG1L TRIM36 ARID1A RPAIN NIPAL2 TLK1 ZC2HC1A PIP5K1A SHC1 SLC2A8 BBIP1 PIP4P2 SENP1 PXYLP1 ARHGEF12 SLBP FAM76B LMBR1 BTBD9 IGSF1 IL1R1 DYRK1A NAB2 SEC22C RAPGEF6 PPM1A BRD10 SUPT20H NEBL LYRM1 IQCB1 HPS4 AHI1 ELP3 ATPAF2 TMEM18 SNX16 FAM193A LDAH MED23 ZNF195 MAPDA NEK3 DEPDC4 CACNA1H TUBGCP5 PPM1N TCF7L2 TMEM263 WASF1 LARS2 PDCD6 UBE2F ANKAR C20orf96 CIAPIN1 SPG21 BAX PUF60 KNTC1 SPATS2 TUBGCP4 ALG11 PATL1 D2HGDH TBC1D1 ALKBH2 IAH1 ERI3 UBE2W GOSR1 SGCE SLC35A3 MAP4K3 PCM1 UGP2 MAN2C1 NDRG2 HSF2 MIGA1 SLC4A7 DHX15 PLSCR1 SREBF2 KLHL8 HSF1 ASPH WDFY3 AGAP1 MORN4 BAD TPK1 USP28 DEPDC1 TMEM254 RELL2 STXBP5 STK3 LCOR VEZT C14orf93 MVD RPS24 SLC25A30 ALMS1 ARMC9 CNOT1 ATG7 KMT2E YAF2 PHLDB1 AK2 PEX2 GPATCH2L S100A13 GUK1 AMDHD2 DEPDC5 CUL3 STK25 KDM4C ATP5F1A LCLAT1 SMIM29 MANBAL DSC2 KIF24 LRP8 IPO11 ABCA4 PABPC4 PBRM1 BLCAP TAB3 SPAG1 ZNF138 ZNF133 DNMT3A FUCA2 TRAPPC6A NR2C1 DHX35 PICK1 TSLIG3B SUCO MTO1 SERGEF FANCI RERG RANBP17 TMC4 CTBP2 NIPA2 SRSF4 U2AF1L4 ARHGAP42 SCAF8 ZSWIM7 ARMCX5 FADS1 GALK2 GUCD1 PLAA DCAF17 LMO7 BRD9 EXOC7 GCNT1 MVK AASS RAD51 SYNRG FGD4 DPH7 FBXO38 PROS1 DCLRE1C ARHGEF39 PPP2R3B DELE1 ENTPD6 PLEKHA6 PRELID2 CCND3 NRCAM RABGAP1L RDH13 SLC2A13 DUS2 NCAPD3 TBCEL ATP6V1E2 CCM2 ZGRF1 GALE EPM2A ETFRF1 ASXL1 ADNP NUP58 ZFAND4 CDK5RAP1 ITM2C USP53 LCA5L SPATS2L SIRAL2 TASP1 GRHL1 MXD4 GMDS CIT PPP4C PRUNE1 FANCL MAPK9 EVL ADGRL1 DNAJC5 TKFC ATXN2 PDPR CEP162 RNF32 TASOR2 BARD1 TSC22D2 NUDT13 ELMOD3 ENTR1 SAC3D1 ZNF227 TTI1 UHRF2 NR1H3 ACTR3B NKTR CNOT2 LZTFL1 CARF NFAT5 BRD8 RHOT1 CCZ1B HELQ CEP95 ZNF44 ARMC8 TYSND1 MBNL2 HNRNPD NEK1 MRNIP GALNT11 TCIRG1 ENC1 ZCCHC10 RAB30 DNM1L CANT1 KIAA1191 TMEM50B CDK16 IPO13 LARP7 USP46 SIPA1L1 ZNF266 RPS6KA3 CEP192 CDC42BPB CAST ARF3 TPM1 TEP1 BLOC1S6 CBFA2T2 NUCB2 LIPT1 APOL3 VSIG10 HSDL2 PTBP1 CLEC2D COBLL1 PHF5A LARGE1 DST ARHGEF11 PIGF PAX9 AP1G1 DENND2C CDCA7 ARHGAP12 LUC7L SUMF1 KCTD21 VPS29 SLC33A2 FANCM IMMP1L ZNF573 ITGA3 RNF7 RRBP1 ERCC6 SERPINB6 RAPGEF2 LRIG2 CHD3 RNF13 SGMS1 LRRC27 ZNF280C MTX3 SLC30A6 PHYKPL MNAT1 EPS15 KRABD4 NRSN2 SPOP FDXR GNAS KANSL3 DOP1A HELZ PCYT2 CYP20A1 PARPBP UBE2Q2 KIFC3 KIAA0319L NDUFAF6 KYAT3 OCIAD2 LIN9 WBP1 NSD2 LRRCC1 GIT2 IRAK4 ODF2 KCTD9 STPG1 LARP4 SLC50A1 MATCAP2 POGLUT3 FASTKD1 SPATA7 CAPN8 TNIK ARMC6 HPS5 THRB TMEM165 KRABD5 ORAI3 ARFGAP1 TCEANC GATAD2A STK32C PRRC2C RNF10 GRM4 RARG BDH1 RPSA2 RTN4 RCHY1 TPTE ATL2 CD151 B3GALNT2 AURKA NGLY1 TPCN2 NUMA1 DTNA SMUG1 IFI44 YPEL5 PPP6R2 ATRNL1 ARHGEF10 ZNF433 KTN1 ZNF680 PPIP5K2 GLCCI1 GTF2I PACRGL PGAP1 CSNK1A1 SIN3B RNF146 FGFR4 EEF1D TMEM161B ZNF33B CHTF8 FRS2 CCDC148 FAHD2A ECT2 NIT2 SDR39U1 TRMT2B TRPC1 TESMIN RAD51D RPGR AGTPBP1 COA1 STK36 CACNB3 PFKL SLK MPPE1 FAM193B CCNDBP1 MROH8 IPO7 POLR2J3 GPR157 G3BP2 METTL6 CREBZF STRN3 ANKRD28 ATG12 TBL1X STAU1 PSME3IP1 RTF2 RAPGEF1 PCNX2 LTBP4 RNF121 MEAK7 MTMR2 SMG1 GXYLT1 SKP2 C6orf52 HDLBP MIF4GD TMEM260 MCCC2 MDN1 SYCP2 ASCC2 MOK CTNND2 PPM1B CREM ANLN POLL PHKB CCDC14 ZNF620 MFAP3L PIKFYVE AKR1E2 CSPP1 SSBP3 CDK4 LRTOMT GLT8D1 FKBP7 ANKRD17 PXN TBC1D5 MRM2 CEP128 CCDC7 ZNF143 PPP1R1C NAT1 TMX2 ADPGK PPP6R3 ARHGAP17 LETMD1 DCUN1D4 BTBD10 ZNF37A RPGRIP1L RIMS2 CLK1 SGO1 KIF27 EIF4G3 TBL1XR1 CENATAC IP6K2 PACSIN3 EPN3 SLC11A2 CTBP1 ATP6V0B PRPF18 TAF6 HAUS3 MTMR10 LRIF1 CHD1L PRPF39 ZNF772 UACA TCP11L2 RMND5B FAM114A2 RPN2 POMT1 DDR1 RBM4B SMPDL3A FOXN3 PRLR MAP7D1 SCLT1 OGFOD2 FBH1 TMSB15B CHIC1 ATG13 MARK3 TAF1D PCSK6 ZNF197 GPR137B SYTL2 TTC13 NBEAL1 ATP6AP2 THADA NEO1 CHCHD4 MLX ZNF592 NME6 CBFA2T3 RNF170 CETN3 ETFA PTK2 PIMREG C2CD3 APBB2 ACOT8 MCOLN2 PRSS22 PLEKHA7 C6orf136 WARS1 TMEM267 MATCAP1 PDE8A CLDN15 TMEM116 ANXA11 DHRS4L2 TRIQK STRBP NBPF20 FUBP1 ERC1 USP33 C8orf58 SLC35F2 DCAF6 SMPD4 GLRA3 CALCOCO1 ZNF461 ACACA SLC4A10 KMT2A IL17RC MAVS TMEM14B EHBP1 SYT7 ZNF232 PHLDB2 OCIAD1 CFAP44 HYOU1 LPP CRCP BCS1L ANKRD36B ANKMY1 PHF21A GGA3 JOSD2 ZNF7 DAGLB ADIRF ACADM ZNF713 HSPA4L POLR1A ZHX3 CATSPERB MIOS METTL26 TBC1D22B ZSCAN21 TFDP2 KIAA0586 HIRIP3 DMTF1 NEMP1 CDC45 ZNF107 MUC1 SLC35B1 SMC4 ZFYVE16 AMZ1 PDZK1 USP3 QTMAN PRKAB2 SNX13 MAP2K7 DNAH14 MAP3K4 AFMID ZBTB21 BRCA1 ALG13 DENND1A PPP1R12B MOGS UQCRH ZNF292 METTL8 LRP12 NOL10 TAMM41 RREB1 IL15RA AKR1A1 ARL13B PAAF1 PPIP5K1 OFD1 HYKK CRELD1 SESTD1 TLK2 CTNNBIP1 SOS1 SOCS4 PRR4 TPD52L1 ZDHHC17 MOB1B ATG16L2 NUMB PRR3 HMCN1 CCT6B ZBED11 DEPDC1B OSBPL10 ORC4 ZMIZ2 ENOX2 DDX11 AASDH SENP6 STARD4 PIK3CB NACA STAMBP ARIH2 SCAI PALB2 RET COP1 LENG8 SLC9D1 ZNF333 PUS1 SDCCAG8 CPT1B BCL2L13 PALLD ITGB1BP1 PAM CD44 UBR1 KIF12 SNAP47 TRPT1 SERF2 GIGYF2
